Paper: PMC11408084
Source: Rummagene, which extracts columns of genes from supplementary tables. Genes are given as human symbols even where the study used another organism, and not in the table's order.

Column: NIHMS2013126-supplement-2.xlsx-Tab_3-GeneSymbol
Genes (1362): LRRC25, UCHL3, ARHGEF6, PDLIM1, ARL8B, TNFRSF1B, GALNS, SLC12A9, PABPC4, GCC2, CORO1B, C1R, HPX, REPS1, DNAJC3, RUFY3, PTPRJ, CTTNBP2NL, CCT8, VPS53, MPEG1, HS1BP3, VPS13D, TMOD3, DHX8, DCTN2, STXBP2, YWHAZ, ATIC, TBK1, LIN7A, TBCE, ASAH1, ITSN2, EDC3, FCGR2B, GTPBP1, VTA1, RAB5C, F11R, TSC22D2, ASMTL, ITGB7, HABP2, TUBA4A, ARPC4-TTLL3, CCL24, TMED7, LRRCC1, ARF4, ADAM8, LRPAP1, WARS1, CTSC, EIF2S2, MRC2, DAZAP1, DNAH17, APMAP, EPS15, PGLYRP2, TRAFD1, PDCD10, TXNDC12, EIF3D, WASF2, RPL35A, ANKRD44, EIF4EBP1, F5, GABARAPL2, RAB29, NUCB2, ARSB, NRP1, NPTN, CD244, HLA-DMB, GRK6, CASP4, HSPE1-MOB4, TBC1D15, M6PR, CD34, CD163, NCF2, SHTN1, BRME1, C1orf35, CISD1, CREG1, RALB, NUCB1, TFRC, CXCL8, EVL, BASP1, DDT, MYDGF, ARHGAP30, PPP1R2B, SLC38A5, HPR, AKR1B1, SBSN, PPA1, F2, TXNDC17, ABHD16A, WDFY4, ZFAND6, TTC1, RPS27, CUL2, GNS, DNAJA2, CD36, PLXNA1, DYSF, PDIA4, RPL28, AFTPH, HP, SCARB2, TAGLN2, RPL30, NECTIN2, SPATA7, PLCG2, TBC1D2B, HGFAC, SNX3, EIF3L, UBFD1, DENND2A, CBR3, TAPBP, PAICS, LAP3, SLAMF6, HMGCS1, PFDN1, TBCA, GIMAP1-GIMAP5, LGALS3, LRP1, SERPINB8, NRGN, TARS1, GP9, PPP3CA, RUFY1, CLEC4A, FHOD1, ALMS1, LPCAT2, CDK15, MAPRE1, CD274, LPCAT1, COPZ1, ACTN1, FAM107B, SELP, FLT3, LRRC47, SAA2-SAA4, FGG, BRK1, CD55, CNN2, ARHGEF2, CD22, ADSL, RPS16, MCTS1, HSD17B7, RPL31, LRP1B, CLEC12A, PLIN3, ANPEP, COPA, EEA1, CD33, RPE, CCDC121, CLTA, MESD, WDR1, PDIA6, CNTRL, PRKAR2A, C5, EIF3F, CHID1, TGFB1, SNAP23, PFDN6, IFI30, VPS29, PLXNC1, TRIR, PPIA, TOLLIP, PPP1R18, PSMD4, FTH1, APOC4, TUBA1B, PDIA5, HLA-DQB1, SLAMF7, POTEJ, MYO1F, STK10, ATP6V1H, ITGA6, LDLR, CRELD2, IL1R1, COPB1, SELENOF, CBL, YWHAG, IL1R2, RRBP1, NCSTN, APOA2, HLA-DPB1, TNRC6B, RBM26, CORO1C, TANK, ITIH2, RPL9, NRP2, NUDCD2, AMPD2, GYS1, TGM3, ERLEC1, SIGLEC7, ANKLE2, SRI, GNAI3, PPIB, PIK3R1, MANF, LTA4H, ADD1, IL7, SERPIND1, FASN, SPECC1L, FAS, SELENOH, PLD4, DOK3, UBA7, DYNC1H1, ATP1B1, MYH9, DLGAP4, ENG, APBB1IP, TRAF1, XPNPEP1, SEC23IP, CD2AP, C1QC, CPN2, UGGT1, CCT7, SIGLEC9, TRIM56, RAB2A, ALDOC, NCLN, CAPN1, RPL19, HSPA5, FXR2, AP1B1, USP14, VAV1, PPM1G, ESD, LARP1, RPL7A, RPS2, CD47, YWHAB, IGBP1, KLKB1, CLU, CATSPERB, LCP2, SORL1, KTN1, AIMP1, VNN2, PGD, UAP1L1, RAB10, PLEC, FCGR2C, SCRN1, PTPRC, A1BG, CCT6A, OXSR1, CIAO2A, CNDP2, LILRB3, RPL15, ANXA7, TXN, NAIP, HSPA1A, EZR, DAG1, ABRACL, RDX, ADAM17, ARF1, PRKAR1B, VWF, MIDEAS, JAML, BAG2, BLVRB, PRPSAP2, USP47, RAB1B, HNRNPLL, PSMD3, FGA, CCDC88B, LRG1, TJAP1, INF2, C8B, CD59, PLXDC2, B2M, MYO5A, JAK1, RPS9, G3BP2, TUBB4B, BST1, IKBIP, ACTR1A, DYNC1LI1, SKAP2, LASP1, RPL14, VASP, RAP1A, EMILIN1, ORM1, RBP4, AGT, OAS2, GLO1, LGALS9, IGSF8, ATG3, ERP29, CROCC, RPL23A, SEMA7A, AKR7A2, LOC102724971, DYNC1I2, DNASE1L1, CFH, SELPLG, CHORDC1, TRIP11, PAFAH1B3, MAP4K1, CERT1, AARS1, FERMT3, CTNNA1, RPS5, NECAP2, MZB1, RPLP2, CTSD, ERAP1, CLIP1, PARVG, RAB8A, TBXAS1, NIT2, IGLL5, SERPINC1, ANXA1, BIRC6, DOK2, ALDOA, SPTLC1, NCK2, IL16, EEF1B2, TUBB, GMFB, EHD3, PTGFRN, TBC1D5, STT3B, DNAJB11, HLA-DRB5, TPM3, CSF1R, ADO, CALU, PNPO, CYFIP1, HEBP1, SMCHD1, ADISSP, UBE2D3, CZIB, VAPB, ARHGAP17, NENF, CRKL, PECAM1, RTN3, CTSG, GFER, TUBB6, NMI, WDR70, FARSA, FNBP1, HDHD5, PCBD2, CD86, PRAM1, NANS, RPL8, SEMA4A, NAGK, LILRA2, HLA-DQA1, RPN2, DCD, DSTN, TXNDC5, TES, C4BPB, RPL27A, VCAN, HEXB, GPX3, AHCY, LAMP1, RPL10, SEMA6B, SERPINB9, NIPSNAP1, KNG1, STMN1, GIMAP1, GLRX, ATRN, ITGA4, ICAM1, FNTA, BCL10, PYGB, INSR, NIBAN1, CARHSP1, SERPINA10, GLG1, INS, FTL, STRN3, P4HB, APOB, CHERP, CALM2, TIPE2, MYO1G, NEXN, AKAP9, LNPEP, AHSG, RPS4X, CDH1, IL1RAP, A2M, UBE2L6, ACIN1, RASAL3, BIN2, OSCAR, VPS4B, GOLGA2, RPL24, APOD, MYL6, PDIA3, UBA6, KPRP, LTBP1, MYOF, FN1, ITGA1, TSTD1, CD83, MRC1, HSDL2, SH3GLB2, CD180, TPM4, SELENOP, CP, ATP1B3, CEP135, HAUS1, VPS26B, MSN, FBP1, ITGB2, CSK, SUN2, MMRN1, AKR1C3, SPCS3, NEFH, TOR4A, GP1BB, S100A10, DSG2, PLAUR, RPN1, MYL12A, ANKHD1, CDSN, EHBP1L1, LOC102723407, CST3, UBR7, UMPS, PRSS1, CLCN7, CCAR1, ZC3H4, AZGP1, MYH6, PFN1, EMC2, NBPF20, TAP1, EEF1G, ELMO1, RAB31, PREP, GGA3, RPS25, CXCL16, SLAMF1, RFTN1, GC, RABIF, BTN2A1, SERPINB1, APOF, FGL2, PEA15, SPINT1, METAP2, HAVCR2, KLC4, LAMTOR2, MAN2B1, CTSS, UBE2K, FLOT2, DCTN3, MAT2B, MPZL1, LMAN2, NAMPT, PVR, MARCKSL1, RPS6, PRDX4, ACAA1, ITGAX, ESYT2, TGM2, ATP6V1C1, RABEP2, EIF4H, CAMK2D, CFHR1, AP2M1, C9, HSPH1, ITIH3, LYPLA2, VCL, FCN1, SASH3, CD48, CYB5A, PGAM1, ADH6, CD226, CEP295, LAMTOR4, SULT1A4, ACP1, RPS13, MTUS2, SLC27A1, ALDH16A1, MT1X, ST14, GAA, BAG6, S100A9, BTLA, TMED8, PSME1, RCN1, RAB11FIP1, FCER1A, STAB1, ILKAP, JCHAIN, RPS15A, RPS11, PF4, EXOC3, HMGB2, KARS1, ARHGAP1, HLA-DRB3, HPRT1, RAB21, ACAD9, NUP210, DPYD, SRP72, SERPINA1, CDV3, GSTK1, EVI2B, OTUD6B, CCDC6, GRIPAP1, FGFR1OP2, POLA1, TRIM65, CKAP4, TMSB4X, ANXA6, ITGA5, ACTG1, CFP, TMPRSS11B, ARHGAP4, LOC102724023, ITGAL, SPARC, APIP, GOLIM4, APOL2, BCAP31, LAMTOR3, ARHGAP15, TIMCC, SDF4, RBM12B, EIF3M, LZTS2, PEPD, PPP6R2, PON1, PALM2AKAP2, ITGA2, SPTAN1, TPM2, HLA-DRB4, ICAM3, SH3KBP1, CALCOCO2, EPB41L3, ACSL4, BSG, UBL5, MYO1E, GIGYF2, SMAP2, COMT, CD5L, HLA-A, LRMDA, LPA, PSMD6, SNCA, ZFYVE19, CEMIP2, ATP2A2, CPM, ABI3, GIT1, APOL3, RPS8, GLIPR2, NCKAP1L, GNB2, RHOG, GNAI2, CYBB, FMNL1, PRDX6, TREML1, GDI2, CES1, THBS1, S100A4, CAPNS1, PHGDH, CAT, CSDE1, PPP6R1, ANXA2, GOLGA3, GRK2, LILRB4, HLA-B, CCDC25, CCDC50, IFI35, ZFAND2B, SAR1A, CAST, GALK1, OCIAD1, APOM, TBL2, ANXA5, S100A8, EPDR1, APOL1, TBCB, SRPRB, STARD8, WDR91, TWF2, PIP4K2C, COPG1, HLA-DRB1, CCS, HSPA4, ATP6V1E1, C3, BLOC1S3, GOSR2, APRT, PXN, MTHFD1, SERPINF2, NHERF1, ADA, EHD4, RAN, CNPY3, GSN, ABHD12, IGFLR1, ADGRE1, AFM, CPB2, PSTPIP2, ADGRE2, SPN, ZW10, CDC42, RPL17, DOCK11, DMD, C19orf25, AIF1, DENR, ITIH4, PTER, CAMK2G, EIF4B, POR, CASP3, EFHD2, PTGES3, PRRC2C, HSP90AB1, STRN, CORO1A, F9, CUTA, QDPR, EIF3A, CAPN2, MICA, PSMF1, GOSR1, RPS17, CD53, UGP2, TNFAIP8, PLAU, SSR4, CST7, PFAS, LSM12, ARHGAP45, SKP1, ARHGAP25, RIN3, GART, TMED9, TNFRSF4, BTN3A3, PLXND1, PM20D2, CCT5, EMB, PRG4, ATP6AP1, IL18R1, CD74, ATP6V1B2, SIGLEC1, TPP1, GMIP, TMT1A, H6PD, ITPR1, PLEKHO2, RABEP1, SIRPA, LYZ, SNX2, CANX, LUM, CCT3, APOA4, MYO18A, DOCK2, SUSD1, PSMD7, KLC1, BLMH, IL1B, KIF2A, ATL3, FLG2, TGOLN2, LILRB1, LILRB2, BCL7C, PUF60, DTYMK, HBA1, HNRNPA2B1, TOM1, ST13, STOM, MPO, TREM1, UNC13D, EIF4G1, ITGB1, TMED10, MACF1, C4A, GSS, RBM33, NARS1, FKBP2, FAM120A, CD207, CFI, DYNLRB1, STX4, CCDC57, RP2, C6, SH3BGRL, GRHPR, PAFAH1B2, RNH1, HDGF, TLR2, COL3A1, PFKL, C8A, WDFY1, GGH, PAPSS1, OAS1, PSMC2, PLPBP, MDH1, CDK17, ARHGEF18, EIF3J, TOR1B, ANTXR2, VNN1, CCDC93, VSIR, ERO1A, CLTB, C1QB, ENTPD1, SEC22B, MTMR6, TAB1, CTSZ, SLC4A2, PTBP3, OSTF1, PITHD1, TPM1, CDC50A, FLT1, ARSA, APOE, ARL6IP5, MAT2A, GGCT, ADAM19, TRAPPC3, NUDT2, PRPS1L1, FLNB, GPI, LYSMD2, SLC39A10, PSMA6, HLA-DPA1, RAB14, NLRP7, TKT, HYOU1, COL1A1, TAOK3, FCGR1A, SERPING1, LCP1, ICOSLG, PEAR1, EPB41L2, APOC3, ADAM10, CLEC5A, F13A1, P4HA1, MELTF, GNPDA1, CALR, ERP44, DDOST, GOLGA4, FABP5, INPP5D, ARFGAP3, UBXN1, DSP, HSPBP1, F10, NOMO2, HMOX2, SCRIB, HLA-C, RAB18, CRIM1, ATP6V1G1, PRKAR1A, SLC3A2, ISYNA1, CSF2RA, CD44, IGF2R, LMAN1, LDHA, PEF1, PLEK, RAB9A, TMPO, NSF, IQGAP2, OTOF, RSU1, C1S, RPL12, ATP1A1, BST2, FLG, APAF1, PPP1R12A, AP3B1, TMSB10, FER1L6, PDE4B, ARHGDIA, ABHD11, CD58, CLCC1, PSMD8, KCTD6, EIF3H, SDCBP, YARS1, MAPK8IP3, DNM2, IL2RG, EIF3B, DDX24, CPVL, FKBP15, AGPAT1, RPL4, LRRFIP2, CD38, TIPRL, CAPZA2, JUP, TUBG1, CD14, HLA-DRA, F12, GUSB, COLGALT1, HRG, PSAP, ERLIN1, PLTP, SEMA4C, C8G, WNK1, NEGR1, MARCKS, DSG1, CDC37, AMBP, BLOC1S5, PRTN3, GNB1, SERPINA3, RAB34, PNP, SRP14, CHRND, RPL32, IL3RA, ARCN1, SNX5, RPSA, AP3D1, RPL26, LRCH3, CD1C, NBEAL2, NDRG2, NOTCH2, OTUB1, PSMD9, NAGPA, EXOC8, LY75, CD99, ITGA2B, EMC1, LSM14A, TYMP, NAPA, PRKCSH, PSMD2, ST8SIA4, PLCB2, GNG5, ROCK1, ADAM9, EIF5, DBI, CD40, CCDC12, CADM1, DCXR, NSUN2, COPE, CPPED1, HSP90B1, C2CD4C, LGALS7, GSPT1, SIGIRR, DNPEP, TRABD, SEL1L, VARS1, IL17RA, MAP4, ORM2, DYNLL2, SAA1, CDA, APCS, CCT2, HLA-E, LRRC59, UBAP2L, PSMD14, EIF3CL, GP1BA, APOBR, SUMF2, PTPN1, ABCC3, CD5, IL6R, IDI1, DUS3L, DOCK8, CAPZA1, CAB39, ETF1, RHOC, IAH1, TNS3, KLK15, TECR, FADD, HGS, TUBA1C, CLIC2, CD93, ITIH1, ADH5, FGB, TLN1, TPD52L2, PSMD13, ACYP2, ILK, ITGAM, RPL22, GANAB, RNASE2, FLOT1, CAP1, ACTR1B, IL7R, ANKFY1, RPL13A, FARSB, PGLS, PSMD1, CHMP4A, RPS14, RCN2, RAB3GAP2, CRLF2, AP1M1, PROS1, GRN, TPT1, FN3KRP, RPL7, ALB, C4BPA, TUBB1, SACM1L, SDF2L1, EMC8, HMGB1, STK26, FAM234A, TMED2, EIF2S1, KDR, STX7, USP5, CRIP1, GOLGB1, GORASP2, RPS24, VPS4A, PBDC1, RAB6C, YWHAQ, C1QBP, UBE2F, SERPINB6, PLXNB2, CD84, ARFGAP2, VPS35, SNAP29, CEP250, PPP2R2A, TNFAIP2, RPL23, THBD, FBLN1, SRP9, RPL13, ESYT1, DFFA, ESAM, LAMTOR1, TF, PSME2, ZZEF1, CRLF3, EIF3I, CNP, HNRNPC, RPS20, PDCD6IP, MIA2, ARHGEF1, CALD1, FETUB, GBF1, C4B, HBB, CTSH, CLTC, ADPGK, IRGQ, B3GAT3, PDCD5, TCIRG1, RNPEP, PLG, GIT2, SMARCC2, ISOC1, RPS12, HRNR, RPIA, TAP2, VTN, MSH3, PEBP1, FLNA, WASHC2A, ALCAM, CIP2A, CD300LF, ALAD, CTSB, RTN1, TTR, LGALS1, HACL2, HSD17B4, CCT4, BZW1, CEP170, ARAP1, ITGB3, KCTD12, YWHAH, EIF1B, RANBP1, CCDC91, RAB11B, ISG15, PRDX2, SERPINA4, CAPZB, TMX3, PPBP, LBP, UBE2V2, SRP54, EFNB1, RCSD1, PMM2, SH3GL1, ANXA4, RPS18, RAC2, CASP1, SERPINB2, IL13RA1, PSTPIP1, VPS18, RASAL1, APOH, HVCN1, MOB3A, MICAL1, MILR1, IDH3B, ICAM2, HPCAL1, UBE2M, MOB1A, EIF4A1, NME3, ITPR3, CD101, ERLIN2, SEC16A, SLC7A11, CALML5, EIF2S3, LSP1, CD109, AIP, PACS1, APOA1, ECE1, ITGAV, FCER2, OSTM1, LARS1, RTF2, APOC1, ACTA1, PLBD1, PARVB, KIF5B, NDE1, GMFG, RPL29, LAD1, MCF2, WDTC1, TPI1, CNPY2, VAMP7, PSMD12, NOTCH1, PGK1, HDLBP, AGRN, ACSL3, GCN1, LIMS1, RPL18A, TNFRSF18, SCFD1, CLINT1, RAB8B, CCDC22, HOOK3, BSDC1

Column: NIHMS2013126-supplement-2.xlsx-Tab_4-GeneSymbol
Genes (1364): NBEAL2, HEBP1, HSPE1-MOB4, ANXA6, S100A9, RPS4X, PROS1, RPL8, ST14, APMAP, ATP6AP1, FAS, PMM2, TPM3, TAGLN2, RPL12, APBB1IP, SEPTIN9, APCS, UGP2, CIAO2A, RASAL1, GGH, RPL30, LRPAP1, PLBD1, ERP29, EEF1G, CADM1, SH3GL1, KTN1, IGBP1, MAN2B1, EEA1, HLA-DRB3, RAB1B, STAB1, MACF1, TTR, EIF3M, BCL7C, ADAM8, CHORDC1, HP, RPS15A, APRT, FLOT2, CP, CSF2RA, C7, GOLGB1, UBA6, CST7, SH3BGRL, ARHGAP1, ACTN1, PTPRJ, USP47, RPS12, NRGN, DNPEP, LRRFIP2, PFN1, GPX3, DNAJA2, SPINT1, CLEC12A, ARHGAP25, RNH1, SUN2, LUM, HLA-B, RAB11FIP1, PEA15, OSTF1, STT3B, ITPR1, AGT, ITGAM, LSM14A, NANS, ARHGAP30, PCBD2, ATP1B1, DUS3L, EIF3F, CSK, SELENOP, GNS, MOB1A, IL13RA1, ISOC1, CCT3, RPN1, SRP54, ACAD9, HGFAC, ARHGAP17, PPIB, CHERP, SEMA6B, ERP44, IL18R1, PRAM1, GLRX, FCGR1A, DNASE1L1, MAT2A, ANXA2, RPL22, DBI, DNAJC3, CFI, SLC39A10, ITPR3, PSTPIP1, VNN2, GYS1, SAA2-SAA4, BIN2, GSPT1, B2M, LBP, FLT3, TLR2, NENF, ARHGDIA, CCDC57, TPM1, FAM120A, NUDCD2, PDIA4, TMED4, FGB, CREG1, EMC1, VAV1, VTA1, FCER2, APOD, IL1RAP, HLA-DRB4, PSMD9, RFTN1, ATP6V1C1, HMOX2, NUCB1, RPL13A, LRG1, PPIA, BLOC1S5, SELPLG, RPS18, CCT6A, CD2AP, PFDN6, ACSL3, TMSB4X, ROCK1, AHSG, RTN3, ALDOC, CLTA, ADD1, SRP72, LYSMD2, SIGLEC1, ERLEC1, CCDC88B, C1orf35, ITGA2, PPP1R18, BSDC1, ANXA5, TSTD1, CUTA, ICOSLG, GALK1, TMPRSS11B, SPTAN1, HS1BP3, STX4, IL2RG, CES1, PLXNB2, DPYD, CBR3, ATIC, GRIPAP1, ATP1B3, CD5L, FARSB, FCER1A, ISG15, TBC1D15, EPS15, PSMD4, SERPINB2, PRKAR1A, TES, RBM33, C1QC, ALMS1, F9, UBE2M, RPS14, PXN, RDX, WDR70, COPZ1, SULT1A4, CD86, EIF3H, CEP135, GGA3, SHTN1, C19orf25, GP1BB, IL6R, CD99, RAC2, ADO, CAPN2, NECAP2, HMGCS1, EIF2S3, CALCOCO2, PNP, GLG1, MYL6, OAS2, PPP1R2B, VARS1, ZC3H4, FAM107B, PIP4K2C, CTNNA1, NRP1, ENG, AMPD2, NUP210, PRKAR2A, HLA-DPA1, LY75, PDLIM1, MAPRE1, EHD4, HGS, C1R, CTBP1, NME3, CDA, SELP, CLTC, PRKCSH, SACM1L, ERLIN1, MCTS1, NCF2, PPP6R2, RPL15, YWHAG, MTUS2, RAB8A, UBE2F, NAIP, ADAM9, CCDC50, ANPEP, GMFB, RPL35A, SERPIND1, GABARAPL2, LRP1B, MARCKS, NIPSNAP1, LILRB4, PUF60, ECE1, UGGT1, PACS1, CTTNBP2NL, PYGB, TECR, ESD, EFHD2, ACIN1, SIGIRR, KIF2A, USP14, F2, TNFRSF18, LPCAT2, GOSR2, CDSN, SERPINB6, KLKB1, CCDC12, RAP1A, PTBP3, THBD, DOCK8, CCS, ITGAX, LRCH3, GMIP, GOLIM4, CCT8, ESYT1, TIPE2, IFI35, NCK2, PSMD6, ERAP1, SPCS3, LARS1, PLAUR, COL3A1, CLINT1, LYPLA2, BSG, RPL18A, AARS1, MSH3, TMOD3, FLOT1, SPARC, BLOC1S3, PFKL, GLIPR2, ITGAL, SERPING1, TMED2, RPS2, AIF1, PEAR1, SSR4, SBSN, THBS1, TARS1, CRIM1, DENR, HLA-C, TOLLIP, HLA-DQB1, APOB, PNPO, DCXR, ADISSP, ABHD16A, UCHL3, PFDN1, ARSB, ORM1, KLC1, HABP2, RAB6C, ARFGAP3, CALML5, BRME1, TBCB, CKAP4, GP1BA, EZR, SRP14, CAPN1, PSMC2, CDH1, HSDL2, TUBG1, HSD17B7, CSMD3, SH3GLB2, F13A1, FKBP15, DSG1, MRC1, SIGLEC5, VPS29, TLN1, NRP2, CCT7, EIF4H, RBP4, CAB39, PSME2, ZZEF1, CD83, ITIH3, NCKAP1L, ADAM19, CCL5, IGFLR1, CD14, GRN, ACP1, TBK1, TTC1, PRDX6, SCRIB, SERPINA10, EPB41L2, OTUB1, NDRG2, VNN1, CD59, CSDE1, FGFR1OP2, UBL5, ITGB7, MSN, VCAN, PTPN1, TPM4, CD34, MTMR6, PAFAH1B2, PLTP, COLGALT1, VWF, PLEKHO2, OSCAR, HSP90B1, CPM, PRDX2, SH3KBP1, TPT1, MTRES1, AIMP1, ARHGAP45, CLTB, RHOC, CHMP4A, RPL13, CD58, DNAJB11, LGALS7, ICAM1, RSU1, LAMTOR4, RPS17, ARHGEF2, RABEP2, EIF1B, GMFG, PAICS, IL7R, CAPNS1, TBL2, GGCT, SLAMF7, FN1, STK10, IL7, HPR, GSN, HNRNPC, RDH11, TMED10, MMRN1, TSC22D2, ATL3, MAP4, IGF2R, LAP3, CD55, IRGQ, APOL2, HVCN1, FKBP2, VAPB, SELENOH, ERLIN2, XPNPEP1, ITGAV, LRRC59, RPL23A, ATP6V1B2, RPS27, ADH6, NECTIN2, SORT1, CLCN7, MICAL1, HLA-DRB1, BTLA, IL1R1, LSM12, CAP1, STXBP2, SELENOF, INF2, FERMT3, ARSA, TMT1A, AHCY, FETUB, CYFIP1, ATP6V1H, UBA7, C4BPA, RNASE2, ITIH2, MIDEAS, ASAH1, CTSS, WASF2, IL1B, P4HB, CDC37, SLC12A9, ITGA5, ADGRE2, ABHD11, IL17RA, BTN3A3, HLA-DPB1, GIT1, MELTF, IL16, PLXDC2, PITHD1, SEL1L, NCLN, ST8SIA4, GCN1, TRAF1, INS, HAUS1, FCGR2C, HLA-E, CAPZA2, LCP2, PLAU, TUBA1C, PSME1, GOLGA4, PLG, UBFD1, CFHR1, OAS1, ADAM10, CEP250, MYDGF, MYOF, ANXA7, C2CD4C, MZB1, RASAL3, PEPD, FARSA, NAPA, RAB11B, LAMTOR1, ANKLE2, DLGAP4, G3BP2, IL3RA, CPN2, CLEC5A, VCL, MPO, CHID1, EIF3L, IDI1, ITIH1, GNAI3, ACTR1A, PDCD6IP, CD180, C9, RPE, NEGR1, PAPSS1, C1S, ATG3, RAB31, ACTG1, SPECC1L, STOM, LPCAT1, DFFA, PREP, C6, RPL26, RP2, WARS1, CXCL16, PABPC4, RCN2, CEP170, PEBP1, ITGB3, EVI2B, SAR1A, NARS1, CRELD2, FADD, PTER, HNRNPLL, SERPINB1, RPL9, RPLP2, HRG, BCAP31, EXOC3, CEMIP2, METAP2, C8A, C8G, CCT2, WDR1, CAT, APOF, ERO1A, FER1L6, SPTLC1, TIPRL, AFM, LAD1, EIF3D, YWHAH, TMPO, PAFAH1B3, PRKAR1B, CFP, DYNC1I2, HPX, PARVG, PLEC, AKR1C3, HYOU1, PLD4, HOOK3, PHGDH, EIF3I, BST1, AIP, RPSA, H6PD, BIRC6, SIRPA, NDE1, EHD3, CNDP2, CYB5A, SEPTIN7, EXOC8, GSS, RCSD1, EIF4G1, SMARCC2, SNX5, CLIC2, HPCAL1, NUCB2, ACAA1, IGSF8, F10, WDFY4, TF, RAB3GAP2, CSF1R, HLA-DRB5, IDH3B, GCC2, CBL, PLXNA1, CD74, JUP, ELMO1, ARPC4-TTLL3, RPS6KA6, SPATA7, KARS1, SERPINA4, ARL6IP5, PEF1, RPS16, NMI, HSPA4, RCN1, UBE2K, INPP5D, CD244, PLXND1, PON1, PVR, LILRB3, CEP295, KYNU, EPB41L3, LAMTOR3, SUSD1, COL1A1, WNK1, GDI2, FABP5, CERT1, ARCN1, GIGYF2, ICAM3, DYNC1H1, TNFRSF4, BTN2A1, YWHAQ, FGL2, KIF5B, LMAN1, ATP2A2, ARHGAP15, ARHGEF6, DCD, SLC38A5, GIMAP1, NSF, VPS4A, SASH3, FTL, CZIB, MPZL1, CD274, CRKL, UBXN1, EIF4A1, VSIR, CST3, PRSS1, RPL14, TMED8, TREML1, PTPRC, AP3D1, HSPA1A, DSTN, PSMF1, SERPINA1, HDGF, STARD8, PARVB, CORO1B, CLU, NCSTN, RAB21, C8B, ENTPD1, MDH1, PTGES3, DDX24, POR, GIMAP1-GIMAP5, CCDC25, S100A8, TRAPPC3, BLMH, RHOG, P4HA1, MYO1F, CPPED1, RABEP1, FASN, NAGK, STK26, ARFGAP2, TUBB1, FLG2, CNPY2, CD53, SEMA4A, ATRN, MTHFD1, SLC27A1, OSTM1, DTYMK, RAB29, SERPINB9, AGPAT1, DCTN2, MT1X, APOC1, CXCL8, IGLL5, NIT2, DENND2A, CASP1, ILKAP, HRNR, IKBIP, STMN1, RAB2A, TPP1, EEF1B2, UBE2Z, OCIAD1, MYO18A, DOK3, COPE, LPA, PRG4, C3, RPS5, SLAMF6, EMILIN1, IFI30, CLCC1, SNX3, MICA, PDIA3, SLC3A2, ANO6, PECAM1, EIF3B, PIK3R1, APOA2, TBCA, FHOD1, LAMP1, TRIM56, RPL24, RPS6, APOM, LGALS3, CPVL, TNRC6B, CD93, ANKRD44, ATP6V1E1, JAML, DOCK11, ACTR1B, CALD1, ATP6V1G1, VPS53, CD38, WDFY1, ITGA1, ALCAM, RBM12B, CD47, YWHAZ, TAPBP, CD101, YARS1, PBDC1, CTSZ, CCDC91, JAK1, GUSB, DOK2, ARF4, ITGA6, CUL2, WASHC2A, FMNL1, EIF3CL, MYO5A, LRRCC1, SAA1, RPL28, ACYP2, NSUN2, LRMDA, NIBAN1, GIT2, DHX8, PPBP, INSR, LDHA, S100A10, RAB9A, MARCKSL1, GFER, SERPINC1, CDK15, LDLR, TMX3, SPN, NOTCH1, HSP90AB1, TMSB10, RALB, HAVCR2, TOR1B, LSP1, CD40, SLC4A2, LRRC25, TYMP, AP2M1, NUDT2, GNB2, CORO1C, CRLF2, PDCD10, TUBA4A, FXR2, RPS8, PLCG2, C5, ITGA2B, TGM2, GPI, TRIR, M6PR, CPB2, MANF, C1QBP, APOBR, PSMD8, KPRP, HSD17B4, UBE2D3, PSMD7, ALDH16A1, GAA, STRN, NBPF20, SNCA, SCRN1, RUFY1, TAP2, PPP6R1, SORL1, PSAP, TNFRSF1B, PSMD2, DYNLL2, BRK1, PLEK, CALR, LIN7A, ALAD, PTGFRN, APOC4, TUBB6, BZW1, MAPRE2, RPS25, CD226, LILRA2, SMCHD1, RAB5C, ETF1, SCFD1, CALU, PSMD14, RNPEP, GP9, AMBP, FNBP1, FGA, PPP1R12A, TJAP1, KNG1, PRTN3, RPL19, S100A4, EIF4EBP1, FTH1, LOC102723407, RPL10, ADAM17, PM20D2, CYBB, DAG1, ARHGEF1, CCDC121, APOC3, RAB14, ITGA4, TFRC, CRYBG1, ITSN2, PSMD13, AZGP1, C4A, SERPINA3, TGOLN2, VPS18, CAMK2D, RAB10, ARF1, MILR1, CTSC, MAT2B, TPI1, APAF1, PGAM1, RABIF, RPS24, SUMF2, PLPBP, ABI3, APOL1, F11R, HMGB1, SRP9, PGLYRP2, EFNB1, RAB8B, TUBB4B, TRAFD1, CATSPERB, ABCC3, DSP, ANXA4, PSMD1, DYSF, C4BPB, LIMS1, TWF2, PSMA6, UMPS, ARHGAP4, CTSH, IL1R2, ISYNA1, VASP, TAOK3, SKAP2, CD300LF, CALM2, ALDOA, GORASP2, CD1C, CDC50A, PSTPIP2, ESYT2, EIF2S1, VPS26B, GSTK1, TMED7, RPAP3, LTBP1, PRDX4, CRLF3, EIF3A, FNTA, HPRT1, CNTRL, MAP4K1, LRRC47, NEFH, TXNDC5, AP1B1, ANKHD1, FLT1, MIA2, HSPH1, GART, REPS1, CCDC93, SEMA7A, CNPY3, GNG5, GANAB, RPL17, RANBP1, COPG1, GRHPR, HDLBP, RPIA, MYL12A, APOH, TGFB1, OXSR1, RPL23, TNFAIP8, BASP1, ARL8B, CD33, DYNLRB1, BCL10, DNM2, ABHD12, GRK6, APOL3, LMAN2, ARAP1, HEXB, LOC102724023, SNAP23, ILK, EDC3, ANXA1, CTSB, UBE2L6, FN3KRP, HNRNPA2B1, ANKFY1, BAG2, TRABD, AKR7A2, QDPR, LRP1, KLK15, TOR4A, RPL32, SERPINB8, FBP1, JCHAIN, VPS13D, SNX2, GNPDA1, AGRN, DAZAP1, SNAP29, TIMCC, DSG2, GALNS, LCP1, TUBB, PPP2R2A, LASP1, BLVRB, MYO1G, CDV3, FGG, TNS3, RPL7, KCTD12, PDIA5, PDCD5, WDTC1, SDF4, GOLGA2, CD84, CCAR1, EVL, SLAMF1, FAM234A, CDC42, MPEG1, HLA-DQA1, ESAM, MOB3A, NAMPT, TCIRG1, CCT5, COPA, VTN, LGALS1, CCDC22, TRIP11, TBC1D2B, EIF4B, USP5, CD109, EMC2, PGD, NOMO2, HBA1, DYNC1LI1, PLCB2, CD48, CROCC, AKAP9, ASMTL, FLNA, SEC23IP, RPS13, FLNB, UBE2V2, CD36, UNC13D, DOCK2, TUBA1B, GLO1, ITIH4, SRPRB, ITGB2, CDK17, A1BG, PPM1G, TNFAIP2, LOC102724971, PRRC2C, SDF2L1, CTSD, F12, COPB1, TXNDC17, HSPA5, EIF2S2, ORM2, CIP2A, CD44, TGM3, CCT4, OTUD6B, APOA1, CTSG, PANK4, EIF3J, DCTN3, RPS11, COMT, NHERF1, CAPZA1, FBLN1, AP3B1, TRIM65, MESD, CASP4, LYZ, LTA4H, CRIP1, A2M, EMC8, RTN1, HMGB2, APOA4, GTPBP1, EMB, EHBP1L1, CNP, ACSL4, LAMTOR2, CASP3, DNAH17, CFH, ANTXR2, NPTN, SKP1, ITGB1, STX7, LGALS9, CANX, MAPK8IP3, MYH9, LARP1, PLXNC1, PSMD3, CNN2, C1QB, LILRB2, AFTPH, BST2, RPL7A, HLA-DRA, KDR, HLA-A, EPDR1, SCARB2, DMD, PFAS, APOE, HLA-DMB, TXNDC12, TOM1, IAH1, PGLS, EIF5, AKR1B1, SERPINF2, RPN2, PSMD12, RPL27A, RAN, HBB, PF4, HDHD5, TKT, YWHAB, C4B, ZFYVE19, CORO1A, FCGR2B, MYO1E, RPL4, POTEJ, RUFY3, LILRB1, SEC22B, UBAP2L, CARHSP1, ADA, RPS20, IQGAP2, MRC2, CAMK2G, AP1M1, VPS4B, SIGLEC9, ZFAND2B, SEPTIN6, CLEC4A, NLRP7, SIGLEC7, FCN1, CCL24, CD5, NEXN, PPA1, ATP1A1, PPP3CA, TAP1, LZTS2, RIN3, SDCBP, SMAP2, ARHGEF18, TXN, ADPGK, LNPEP, GNB1, PDIA6, F5, FLG, RPL31, DDOST, GNAI2, CAST, TPD52L2, ZFAND6, GRK2, ICAM2, GOSR1, SNRPF, PRPS1L1, RAB18, TAB1, ACTA1, KLC4, BAG6, CD22, POLA1, ABRACL, CLIP1, B3GAT3, ST13, PRPSAP2, PALM2AKAP2, CAPZB, WDR91, TANK, RPS9, GOLGA3, NAGPA, CCDC6, ALB, TMED9, HSPBP1, KCTD6, ADH5, GC, SEC16A, CD207, TBXAS1, PGK1, STRN3, SEMA4C, RRBP1, OTOF, VAMP7, CD163, NOTCH2, PLIN3, MYH6, TREM1, ADGRE1, HACL2, DDT, RBM26
